Paper: PMC12364899
Gene lists read by software from the paper's tables and supplementary files (Rummagene). Names were converted to human gene symbols, whatever the organism studied; row order is not kept.

Column: fphar-16-1640272.nxml-TABLE_1-Target
Genes (9): AKT1 EGFR ESR1 HSP90AA1 IL6 JUN MAPK1 RELA TNF
